Source: Rummagene, which extracts columns of genes from supplementary tables. Genes are given as human symbols even where the study used another organism, and not in the table's order.

Genes (8): MLH1 MSH2 MSH6 NCAM1 PDPN PECAM1 PMS2 TP53
Column: 100146.nxml-Table_4-Unnamed_0

Paper: PMC11886516
